Gene lists read by software from the paper's tables and supplementary files (Rummagene). Names were converted to human gene symbols, whatever the organism studied; row order is not kept.

Genes (5): EXOSC2 TCEAL1 MRPL28 CDKN2D EXOSC6
Column: ieab085_suppl_supplementary_data.xlsx-Forager_Resp_sBP_equal_LEq-Colony; ieab085_suppl_supplementary_data.xlsx-Forager_Resp_sBP_equal_Esters-Colony
Caption: Click here for additional data file

Paper: PMC8559155
